Paper: PMC3914625
Source: Rummagene, which extracts columns of genes from supplementary tables. Genes are given as human symbols even where the study used another organism, and not in the table's order.

Column: 539.nxml--Homolog
Caption: hINS revealed genes involved in protein folding/modification, protein degradation, and defense response/programmed cell death (**Table 2**)  Selected genes upregulated by GMR-Gal4/UAS-hINSC96Y in male eye imaginal discsDNAJB1SIL1ERO1LBDNAJC19DNAJC3ALG12CUL2SP7SPG7HERPUD2DERL1SH3RF1AFG3L2PGLYRP3C19orf29FUCA2PTPN4
Genes (17): DNAJB1, PGLYRP3, SPG7, DERL1, CACTIN, SP7, FUCA2, ERO1B, PTPN4, HERPUD2, CUL2, AFG3L2, SH3RF1, SIL1, DNAJC3, DNAJC19, ALG12
